Paper: PMC10901864
Gene lists read by software from the paper's tables and supplementary files (Rummagene). Names were converted to human gene symbols, whatever the organism studied; row order is not kept.

Column: 42003_2024_5809_MOESM3_ESM.xlsx-Sheet1-Unnamed_0
Genes (902): SGO2 IQGAP2 SERPINA1 ERBB3 CPNE5 LMO2 ASPM MXD3 SERPINA5 PDGFRB CLEC14A KANK4 CDX1 IHH EPCAM NMNAT2 MLLT6 DHRS9 SLC37A1 H2AZ1 TROAP NUF2 NPR1 H2AC16 AR NHSL2 LY6E ARFGAP1 SLC2A3 PPP1R16B RTKN2 F2RL2 HHEX LCT ABCG2 MGAM LCP1 COL1A2 SAPCD2 CXCL1 TMT1A KCNJ4 GNG11 FABP1 CDC25B PPFIA4 PLK4 ELK3 NOXA1 P2RY1 DDIAS HABP2 ACKR3 SPC25 TRPM4 HAVCR1 CCKAR SACK1F KLF5 LGALSL FGF23 SLC27A2 DLL4 ATP11A TMSB15A ROBO2 H1-1 SNTB1 ESCO2 SVEP1 LRP1B EZH2 FGB COLEC11 SLC2A5 ITIH2 DSCC1 KCNQ2 SACK1B GFRA1 CARD10 MISP DEPDC1B SGCD MYBL2 PDE7B CDC25C BNC1 DCP2 KCNV1 CCNB2 GPR39 KPNA2 SERPINF2 TPM3 GIMAP8 HELLS KIFC1 C5 CYP2C9 SDK1 CAPG LMNB2 CKS2 CYP2S1 LIF PITX1 AUTS2 SACK1D ADGRF5 COLEC12 PLVAP LIMCH1 CKB MYBL1 ANPEP KCNS3 EFNB2 ARL6IP1 KCNJ11 SCD5 SMOC1 RAB23 CDCA3 H4C1 CENPH LIMA1 CENPK WDHD1 ICAM2 ADAMTS7 H2AX RAPGEF5 CXCL2 UBE2C IRF6 MYH7B FBN1 KIF24 MMP15 PKP3 ACTA2 CDCA5 POLD1 NT5E MMS22L RFLNB INCENP MDK FGF10 PTN CAV2 SERPINE2 STON2 SLC26A3 FLI1 CFI SPOCK1 HSPG2 KIF11 MZT1 ARHGAP11B H3C12 CPXM2 TPPP3 FZD5 FOXC1 RAD51 APBA1 TDP2 ADAMTS2 FJX1 S100A11 ANGPTL2 ADGRG6 TGFBI C3 H2BC5 NOTCH4 TMEM204 NTNG1 CD24 GNRH2 PTCHD1 OAF PROCR VIL1 H4C2 LAMB1 CA2 MRC1 MALRD1 GINS1 AHNAK PTGS2 CENPL DDIT3 HNF4G TNIK AGR2 BOC PDE5A ANGPT1 CENPA NHERF1 MYO10 CLDN7 BRINP1 FN1 LAMA5 ARHGEF26 SMC2 SLC13A5 RRM2 CXADR AKNA CD9 CDCA2 CD93 ETS1 AMZ1 CYYR1 BASP1 H3C8 SPON1 IRX5 ABCC4 SLC22A23 SULF1 ITPR1 NCAPD2 ANKS4B KNL1 EP400 COL6A3 CP BIN1 H2AC13 RAD51AP1 CAMK2B PBK LPAR6 TOP2A FANCD2 REC8 THSD4 DDC EMILIN1 LRRC8E ADSS1 ARSJ LMNB1 SEL1L3 APOA2 ARSD AFP EPHB2 SOX4 IRX3 LRR1 SCN7A ATP11C TSPEAR GLI3 CRYBG1 ADGRG2 SLC7A4 TGFB2 FBLN1 CDH17 GAS7 MCM2 FRMPD4 MIGA2 ESRP1 MYCT1 DHRS3 GPBAR1 LRRC32 CENPI ENGASE GGT5 RIMS4 CENPU BST2 UBTD2 PLXND1 TRIP13 POGLUT3 HTRA1 SLC12A7 PARP14 TMC4 SULT1B1 PKHD1 TLL1 TYMS SGO1 MFAP4 NELL2 TENM4 FBXO5 AHSG WNT5A HNF4A C18orf54 LDLRAD3 FN3K DAB1 IFIT3 MACC1 MAL2 FLT1 ASF1B RAB27B COL3A1 DUSP9 GRAMD1B CD34 FAM107B XRCC2 SCT TNC SDK2 TRIM54 MMP1 MECOM INPP5J FOXP2 BMPER GPSM2 ST8SIA3 H4C9 APOA1 CNTN5 CORIN FGFR4 TMEM35A MYBPC3 SAMD11 ST14 NR5A2 ZNF521 TCF21 SPDL1 LIG1 ABRA LENG8 GIMAP4 CDH1 SORCS2 KIF20B RHPN1 FGFR2 PPP2R5B SPINT1 TBC1D9 ANXA2 FAM111B RAB8B APBB2 SERINC5 BCAR3 H2AC4 DTYMK PIF1 H3C2 PLCG2 PHLDB2 MIS18BP1 ACOT11 PPM1H RAD54L ENTPD1 ITPR3 GSTA2 HMMR AMN KIF14 CFTR CCNF CDC6 SERPIND1 PCDH1 QSOX1 GATM CKAP2L ZCCHC2 PDE3A SPARC HSD17B2 C21orf58 SFRP5 SGK1 NUAK2 KIF2C H3C1 PKD1L2 CACHD1 ERRFI1 NCAPG2 MYD88 ESRRB TRPM3 KIF15 MMRN1 G2E3 MGAT4A FER1L6 H3C10 CHEK1 CKAP2 CDCA8 MNMIP1 IGFBP3 DBF4 TIE1 GTSE1 TUBA1A CRIP2 HGF ACP5 DPF3 SLC39A5 ITGB8 TMEM120B ZNF714 MEST E2F7 TBX18 AMOT EXO1 SCUBE3 TEK ALDH1A2 GRM8 KLB MAOA H3C13 ANXA4 DTX4 KCNJ5 TMSB10 ERLIN1 H4C3 ESM1 KIF22 EPHA1 GSTA1 CDKN3 JPT1 FGD5 RNF128 PRSS23 CCNB1 AUNIP MFNG ENTREP1 HPN TTR PCDH17 DNAJB2 SLC19A3 UCHL1 ZWINT CD276 SCNN1A CD83 ACVRL1 ATRNL1 RRM1 PAQR6 TBC1D17 TRMT2A ROBO1 KNSTRN CKS1B PRR11 GFPT2 STEAP2 FOXA1 ANXA13 TTF2 EPHA6 GIGYF1 ARHGAP26 MMP14 TNNT3 NCAPG ITPR2 TICRR FXYD3 SHCBP1 CDC45 F2 UNC13C DPP4 SERPINI1 ALB HGD EPB41L2 INPP5D DCLK2 APOB HLA-DRB1 FLT4 SERPINE1 PARPBP TFPI DIO3 CTSV GPAT3 RAB3B SEC31B SLC30A10 SEMA3D SEMA3C ADARB1 BCL6B PREX2 TRIL SDC1 NHS THY1 DOCK9 PCSK5 FGA SH3BGRL FLNB H4C4 PKMYT1 SKA1 GUCY1A2 IGFBP7 PRR15L ZWILCH IQSEC1 DMD TNK2 HMGA2 DIAPH3 PDE10A ARNT2 GCNT3 MTTP BRCA1 C3orf52 STAB2 ISX H3C7 BRCA2 ONECUT2 NFKBIZ F8 GPC3 TMSB4X SLCO2A1 TNFAIP3 MYL3 MMP2 DSEL MCM10 TCF19 TBC1D1 SLC44A4 ARHGAP11A TFPI2 MASTL TDO2 PCDH7 POLQ ITGA2 SCN9A H3C11 APOL6 TCF4 ASGR2 MEP1A AQP3 PDZK1 SESN3 KITLG PLEKHG6 RBP1 CDH5 SHROOM4 PPFIA2 GEN1 TMEM37 CHGA SLC4A8 TUBB IRF8 CCDC9B PRRX1 CLDN5 GPSM1 PTGIS KDM6B H2AC14 FMNL3 RFX6 FGG COL6A6 OLFML3 JAML DSC3 RBM47 APOC1 CDK1 CCNA2 AMBP DDR2 BRIP1 GALNT17 CXCL12 OBSCN CCL2 VIM SLC25A24 PECAM1 CCDC88C FXYD5 TTK LIPG SEMA3G PCK1 GAS2L3 PRKAG2 TAGLN2 ATP2B2 POTEF ZNF367 RELB COL13A1 BUB1 PLEKHG1 CLSTN2 ABAT LCN15 LHFPL2 RECQL4 CAV1 COL14A1 ONECUT1 MAMDC4 CTSC SH3PXD2B ARSI OPLAH INTS6L MSX1 ITGA1 CDH3 UHRF1 FAM111A C3orf70 BORA SPINK1 ANO9 GRHL2 CLU GMNN CHRNA3 PCNA DSN1 ARHGAP18 TRMT9B LBH SULF2 CDHR5 P3H2 KIF26B SULT1E1 CAMK1D KIF18B MET MND1 HROB IGFBP2 ITGA8 PLG CDC27 SEZ6L2 TMEM163 EMCN STXBP6 DACT2 DNAJC22 COL26A1 MGRN1 ANXA1 LIPA BLM CIP2A ARAP3 KIF12 A1CF NCAPH ARHGDIB ORC6 H2BC13 SSTR2 GJA1 CRACDL GGH CLDN1 SULT2A1 TMPO TRIM59 RETREG1 ITGA6 ZNF107 ST8SIA4 FGFR3 TNFRSF21 TTC6 PHF21A PKHD1L1 CTSE KDR RBP4 SLC7A7 MIB2 OIT3 FMOD BMPR1B GLDC ENC1 CDC42EP1 CGN TMEM255A MPZL2 PTPRB ESAM CENPE APOA4 CLDN4 ATAD5 TMTC2 COL9A3 ADCY5 FANCA ABCC5 TF GBP2 S100A10 CHST2 MMRN2 LAYN PDLIM7 SLCO2B1 TRIM38 ADGRL4 CLCN6 MARCKS SLC16A2 NRP1 SMAD3 SEMA3A DLK1 KMT2D CRB3 NEK2 GJA4 STK10 SH3TC1 MYLK CORO2A SLC51A MAD2L1 JAM3 DEPDC1 TBX2 KIF18A ARHGAP29 SCART1 LYVE1 PPP1R13L UNC5C FLRT2 H2AC12 DKK1 TIPE1 RASSF2 PCSK6 SLC17A4 SASS6 VEGFA CHEK2 CEP55 APOC3 NLGN4X MMP16 WWC1 H2AC8 SEMA6A COL6A2 TUBA1C TM4SF4 ZSCAN18 CTNNA2 GBP4 ZG16 SS18L1 GDF6 ARRDC1 LAMA1 ADAMTS18 VTN CYP1A1 B3GNT5 C6orf163 EFS NET1 GNAI1 SCGN HAS2 NPR3 KNTC1 TNFAIP2 AKR1D1 ADAMTS3 PKIA NFKBIA NGFR MYO18B GABRA2 DTL POLR2A PRKCB PDE2A PIEZO2 LGALS3 GPR85 APLNR ADRB2 HLA-E NELL1 CCDC3 ADAM12 ITGA3 BEX1 F2RL1 TUBB4B LARGE1 RENBP CDH6 PDE3B RASIP1 LAMA4 FANCI PCDH12 MELK CASP8 GJB1 MYO1B IGSF9B CCNE2 ALDH1A1 COL2A1 TLR4 CNTN4 GNG12 ECT2 TUBA1B STAB1 SMC4 C6 FCN3 ADGRG1 DCDC2 FILIP1L EMP1 HMGB2 SPAG5 TM4SF1 ICAM1 SLC7A2 APOLD1 HMGCS2 EDN1 SLC2A4 AURKA UBE2T CDX2 VCAN COL5A1 KAT2A RACGAP1 IL18R1 SKA3 NDE1 GNG2 PRDM16 TENM3 COL7A1 ESRP2 TRPC4 APOE HJURP ABCC3

Column: 42003_2024_5809_MOESM4_ESM.xlsx-Sheet2-Unnamed_0
Genes (302): TCF19 NFAT5 ICMT EXO1 COL13A1 AQP1 H2BC15 RNASEH2A PBX1 ZBTB16 KIFC1 DEPDC1B FEN1 GINS2 FAM111B H2AC16 PECAM1 KCNJ8 USP36 TNFRSF12A CLIC4 COL23A1 TBKBP1 CDK1 DAAM2 CALCOCO2 LIG1 H4C4 ANKRD11 CENPM MAPKBP1 TUBA1C ZPLD1 DHFR PDE5A NCOR2 GALNT2 KRT18 ARG2 RBM33 ASF1B FCN3 H3C8 THY1 BCL6B DNHD1 EP300 MAST4 RRM1 TK1 APOB TOP2A DGKI APLNR PLVAP GSE1 PDLIM7 MN1 TF STAB1 H2BC17 MGAT4C PPFIA2 H4C3 ATAD2 CENPN PLPP7 SLFN13 CENPU CDC45 RTN4RL1 MELK DACT1 PDZD2 CD151 SCUBE1 RND3 MC5R H3C4 KDM6B IRX2 NCAPH AURKB PRIM2 CDCA4 FLT1 NDC80 ERC2 SPAG5 ESAM CDC42BPA SPTLC3 AFP PCSK6 MAD2L1 CDCA5 CSRP2 CDK2 ABLIM2 KRT8 H3C10 H4C9 TMEM131 H3C7 CDCA2 STARD4 H2AZ1 SGO2 TTR MYC GRIA1 TNK2 CIB2 H2BC13 MARVELD3 H2AC4 ATXN2 CACNA1D HEY2 RARRES2 AMBP MTSS1 IQCJ-SCHIP1 FGD5 H2AC14 SGMS2 MXRA7 CDH5 SPC25 SERPINA1 NFATC2 LRP1 H4C1 AKR1B15 COL6A3 TES CDC25C DTL PLXNA2 XYLT1 KIF22 CKAP2L STAT1 PCDH12 SLC22A23 ARHGEF10 RPA3 NUDT1 H3C1 TCIM DSCC1 PIK3C2B EPHB2 HIPK2 MEGF11 H1-3 IER3 STARD13 RAD51 RIMBP2 JPH3 CACNA1G RECQL4 SPMIP5 WDR76 MSX2 ADGRF5 PCNA CEBPD FANCD2 ESCO2 TICRR MACC1 CCSER1 ARRDC1 H2AC12 ADCY9 FANCI KCND3 KCNQ3 SMG7 OIT3 UPB1 TYMS EPHA4 H1-1 REXO5 POLA2 ADAMTS9 CDH1 GINS4 SLC2A4 CXCL12 E2F7 H3C2 UBE2C ITGB3BP BAZ2A GNA12 ELFN1 CACNA1A H1-5 SLC6A6 H2BC9 PCLAF PGRMC2 PRDX1 SPC24 BLM CCNE2 CENPK DYNC2I2 NUSAP1 ANXA1 H2AC13 LSM4 NCAPG FAM78A EPPK1 PBK ZNF276 GREB1L H3C13 TUBA1B ADARB2 BRIP1 KIT ZNF850 DHRS3 ROBO2 ASPM MSI2 H2AC11 UBE2T CADPS USP1 MYL2 MASTL HAND2 PHF19 ARRDC4 EP400 TRIM52 KIAA0513 KREMEN1 MMP1 NOTCH4 H3C12 RAD51AP1 HMGB2 HJURP ZWINT MYBL2 PIEZO2 GADD45G CENPO RRM2 ERI2 ABTB2 SRRM2 FBLN2 IL4R DCP1B CECR2 TUBB GPC3 TRIP13 ITIH2 PHACTR3 ENOX2 COTL1 ZMIZ1 CHAF1B NUP107 CD93 NCAPG2 CBLB H2BC14 SCRN1 MBD6 RASD1 H2BC11 LPAR6 LENG8 RPL39L P2RY1 POTEF SLIT1 LARGE1 AKAP9 GRAMD1B EMP1 MCM6 CENPH ADCY2 CHEK2 ARTN APOA2 CKS1B CLSPN H3C11 CPNE5
